Paper: PMC12181924
Gene lists read by software from the paper's tables and supplementary files (Rummagene). Names were converted to human gene symbols, whatever the organism studied; row order is not kept.

Column: 40001_2025_Article_2812.nxml-Table_2-Regulator
Genes (7): ALYREF NSUN2 NSUN3 NSUN4 NSUN5 NSUN6 YBX1
